Source: Rummagene, which extracts columns of genes from supplementary tables. Genes are given as human symbols even where the study used another organism, and not in the table's order.

Genes (11): MT-ATP6 MT-ATP8 MT-CO1 MT-CO3 MT-CYB MT-ND1 MT-ND2 MT-ND3 MT-ND4 MT-ND5 MT-ND6
Column: 41598_2017_Article_9910.nxml--MAP_Locus
Caption: its mtDNA, we PCR-amplified the entire mtDNA of PD63 as well as those of PD6**1**  Map location of the mutations characterizing the mitogenomes of the PD61, PD63 and PD67 cybridsMT-RNR1MT-RNR2MT-ND1MT-ND2MT-CO1MT-TDMT-ATP8MT-ATP6MT-CO3MT-ND3MT-ND4MT-THMT-TS2MT-ND5MT-ND6MT-CYBMT-TTMT-DLOOP

Paper: PMC5573376
